Gene lists read by software from the paper's tables and supplementary files (Rummagene). Names were converted to human gene symbols, whatever the organism studied; row order is not kept.

Genes (15): CABIN1, CCNC, CUL4A, E2F4, EIF3E, ELOVL7, EVI5, MCPH1, NCOR1, RPL35, RPL7A, RPLP1, RPS3, TPT1, ZFYVE26
Column: 1471-2164-14-672-S4.xlsx-IFM_Top50_DES_in_Literature-Gene_Symbol
Caption: (DES < 0.2, Figure 3B), 37% have medium dosage effect (DES between 0.2 and 0.**4**)  Additional file 4Cancer-related functions of top 50 dosage sensitive genes in the IFM and Dickens datasets  Click here for file

Genes (15): C19orf12, CACYBP, CCT3, CLTA, ELOVL7, FRZB, GNPAT, KIFAP3, LSM1, PDE11A, RTRAF, SUGT1, UCK2, USP4, XRCC4
Column: 1471-2164-14-672-S4.xlsx-Dickens_Top50_DES_in_Literature-Gene_Symbol

Genes (99): ADAT1, AIP, ANKRD10, ARHGEF7, ATF4, ATP23, ATP5MG, ATRN, CABIN1, CCDC88B, CCNC, CCNK, CHD9, CHML, CIAO2B, CLNS1A, CMIP, COG3, CUL4A, DDX19A, DLST, DPH7, DPP7, E2F4, EEF1G, EIF3D, EIF3E, ELOVL7, ELP2, ENTPD4, EVI5, FBXO41, GLG1, GPATCH2, GPD1L, GTPBP1, HDHD2, HSCB, IMPG2, INTS10, IPO9, LATS1, LONP2, MAN1A2, MARK3, MBTPS1, MCPH1, MCTP2, MRPS27, MRRF, MYCBP2, N4BP1, NCOR1, NDUFB9, NFATC3, PAK1, PCID2, PHKB, PISD, POLR1D, PRMT7, PSMD7, PTDSS1, RACK1, RDX, REPS1, RNF11, RPL21, RPL24, RPL27A, RPL32, RPL35, RPL7A, RPLP1, RPS13, RPS19, RPS3, RPUSD4, SELENOH, SENP6, SLC38A6, SLC7A6, SLC7A6OS, SPG7, STRIP1, TBC1D22A, TCF25, THG1L, TMEM123, TPT1, TRIM4, TUBGCP6, UBE2D4, VAC14, WWP2, YARS2, ZBTB25, ZFYVE26, ZNF215
Column: 1471-2164-14-672-S1.xlsx-Top_100_High_DES-Gene_Symbol
Caption: DES ranges between 0 and **1**  Additional file 1List of top 100 dosage sensitive and resistant genes for the IFM dataset and dosage effect scores of apoptosis pathway member genes  Click here for file

Genes (94): ADM, ALOX5AP, AMPD1, ARPC1B, ASS1, ATF5, ATOX1, BCL2L1, BCL2L11, BNIP3L, C1orf115, CDKN1A, CDR2, CHPF, CHRNG, CIAO1, CLIP1, CLK4, CNOT9, CREB3L2, CSF2RB, CSNK1D, CXCL8, DDIT3, DNAJC8, DUSP4, ERP29, ETV6, FAM89B, FUT4, FXYD5, GFPT1, GPS1, GRWD1, H3C11, HSPA1A, IGF1, IGLL1, IL6ST, ITGB7, KLF11, KRT4, LAPTM5, LCP1, LIME1, LTF, MAP2K1, MT1X, MT2A, MYADM, NDUFA6, NECAP2, P2RX1, PAFAH1B1, PCNX1, PDIA4, PEPD, PHGDH, PIK3C2A, PLA2G3, PPM1D, PPTC7, PYGB, RBX1, RNASEH2A, RNH1, RRAGC, RTN3, SCPEP1, SDCBP2, SESN2, SLC2A1, SLC2A3, SLC38A1, SLC38A12, SNX4, SPOP, SULF2, SWAP70, TBCB, TIMP2, TMBIM1, TMED2, TMEM43, TOB1, TSC22D2, TSPAN12, U2AF2, VAX2, WFDC3, YARS1, YME1L1, YWHAQ, ZNF217
Column: 1471-2164-14-672-S1.xlsx-Top_100_Dosage_Resistant-Gene_Symbol

Genes (337): AATF, ABL1, ACIN1, ACVR1, ACVR1B, ACVR1C, ADORA1, ADORA2A, ADRA1A, AIFM2, AIFM3, AKT1, AKT1S1, ALB, ALOX12, ALOX15B, ANXA1, ANXA4, ANXA5, APAF1, API5, ASNS, ATG12, AVEN, BABAM2, BAD, BAG1, BAG4, BAK1, BARD1, BCAR1, BCL10, BCL2, BCL2A1, BCL2L1, BCL2L11, BCL2L2, BCL3, BCL6, BCLAF1, BECN1, BFAR, BID, BIK, BIRC5, BIRC6, BMF, BNIP1, BNIP2, BNIP3, BNIP3L, BNIPL, BOK, BRAF, BRCA1, BTG1, CADM1, CARD8, CASP10, CASP2, CASP3, CASP4, CASP6, CASP7, CASP8, CASP9, CBX4, CCAR2, CD2, CD27, CD28, CD38, CD3G, CDH13, CDK5, CDK5R1, CDKN1A, CDKN2A, CDKN2C, CDKN2D, CEBPG, CECR2, CFL1, CFLAR, CHEK2, CIAPIN1, CIB1, CIDEA, CIDEB, CIDEC, CLN3, COL4A3, CRADD, CRIPTO, CRTAM, CRYAA, CRYAB, CSE1L, CTSB, CUL1, CUL2, CUL3, CUL4A, CUL5, CYFIP2, DAD1, DAP, DAP3, DAPK1, DAPK2, DAXX, DCC, DDAH2, DEDD, DEDD2, DFFB, DHCR24, DIABLO, DNAJB13, DNAJB6, DNM1L, DOCK1, DPF1, DPF2, DUSP22, DYRK2, E2F1, EEF1E1, EI24, EIF5A, EP300, ERC1, ERCC2, ERCC3, ERCC5, ERN1, ERN2, ESPL1, F2, F2R, FADD, FAS, FASLG, FASTK, FCMR, FOXO1, FOXO3, FXR1, GAS2, GCLC, GDNF, GHRL, GLO1, GML, GPR65, GPX1, GRIK2, GRM4, GSK3B, GSTP1, GULP1, GZMA, GZMB, HDAC1, HDAC3, HIP1, HIPK3, HRK, HSP90B1, HSPA9, HSPD1, HTATIP2, IAPP, IER3, IFI16, IFI6, IFNB1, IFT57, IGF1R, IGFBP3, IL12A, IL12B, IL17A, IL1A, IL1B, IL2, IL24, IL2RA, IL2RB, IL3, IL4, IL6, IL7, ING4, INHA, INHBA, JMY, KRT18, LAMTOR5, LCK, LGALS12, LTA, LY86, MADD, MAEA, MALT1, MAP1S, MAP3K10, MAP3K5, MAPK1, MAPK8, MDM4, MPO, MTCH1, MX1, NCKAP1, NDUFA13, NDUFS1, NDUFS3, NF1, NFKB1, NFKBIA, NLRC4, NLRP1, NLRP2, NLRP3, NME1, NME3, NME5, NOL3, NOTCH2, NPM1, NUDT2, NUP62, OPA1, PAWR, PAX3, PAX7, PCSK9, PDCD6, PDE1B, PDIA2, PEA15, PHB1, PLAGL1, PLG, PML, PPARD, PPP1R13B, PPP2CA, PPP2R1A, PPT1, PRKCA, PRKCE, PRKCZ, PROK2, PRUNE2, PSEN1, PSEN2, PTEN, PTK2B, PTPN6, PTPRC, RAF1, RASA1, RELA, RHOT1, RHOT2, RIPK1, RIPK3, RNF7, RPS3A, RTKN, RTN4, RUNX3, SAP30BP, SCG2, SCIN, SERPINB2, SERPINB9, SFRP1, SGPL1, SH3GLB1, SMAD3, SNCA, SOD1, SON, SPATA4, SPHK1, SRA1, SRGN, SSTR3, STAT1, STK17A, STK17B, STK3, STK4, TAX1BP1, TBX3, TBX5, TGFB1, TGFB2, TIA1, TLR2, TNF, TNFAIP8, TNFRSF10D, TNFRSF25, TNFRSF8, TNFRSF9, TNFSF10, TNFSF12, TNFSF15, TNFSF18, TNFSF8, TP53, TP53BP2, TP63, TP73, TPD52L1, TPT1, TRADD, TRAF3, TRAIP, TRIAP1, TSPO, TXNL1, UBE4B, UNC13B, VCP, VDAC1, VEGFA, WRN, YARS1, YWHAZ, ZNF346, ZNF443
Column: 1471-2164-14-672-S1.xlsx-Apoptosis_Genes-Gene_Symbol

Genes (91): ACBD6, AIG1, ATPAF1, ATXN10, AVEN, C19orf12, C6orf120, CACYBP, CCDC28A, CCDC91, CCNB1IP1, CCNC, CCT3, CLTA, COG2, COX4I1, CSNK2B, DCTN4, DNAJC18, EBPL, EIF3I, ELOVL7, ETFA, FAF1, FBL, FRZB, GNPAT, GRM8, HPS4, HSP90AA1, IARS2, ICE2, IDH3B, IL6R, ITFG1, KARS1, KIAA1191, KIFAP3, LSM1, MRPL48, MRPL9, NANS, NDUFS4, NKAPD1, NT5DC1, NUS1, PCOLCE, PDE11A, PHGDH, PIP5K1B, PLCG2, PNOC, POLR1D, POLR2C, PSMB7, PSME1, PTDSS1, RBM18, RBM7, RER1, RNF6, RRAGD, RTRAF, SAP18, SEC23A, SERGEF, SHB, SLC25A6, SLC7A1, STK24, SUGT1, SULF2, TBC1D22A, TBCA, TCF25, TMEM161A, TMEM161B, TRIM44, TULP4, UBE2D2, UBLCP1, UCHL3, UCHL5, UCK2, USP10, USP4, VPS28, VTI1B, WDR41, XRCC4, ZMAT2
Column: 1471-2164-14-672-S2.xlsx-Top_100_High_DES-Gene_Symbol
Caption: large variation of DES across genes: 58% genes have low dosage effect (DES < 0.**2**)  Additional file 2List of top 100 dosage sensitive and resistant genes for the Dickens dataset and dosage effect scores of apoptosis pathway member genes  Click here for file

Genes (92): ABCG2, ABHD4, ANAPC5, ANXA11, BACC1, BAIAP3, BCL2L11, BMP8B, BRI3, CADPS2, CAT, CD79A, CDKN1B, CSRP1, CTDSP1, CYP20A1, DAP, DDX24, DDX59, DEFA4, DNAJC1, DNPEP, EIF4E2, EPC1, FASTK, FTH1, GADD45A, GGNBP2, GLUD1, GTF2E2, HIF1A, HLA-DRB1, HMCES, HSBP1, IDI1, IRF1, JMY, KLHL15, KMT2E, LEMD3, LTF, MAD2L1, MAGED1, MAP2K3, MAPK6, MARCKSL1, MOSPD1, MRPL35, MTX2, MX1, MYH9, NDRG1, NMI, P4HA1, PARP8, PCCB, PDIA4, PF4, PNPLA8, PSMD12, RAB21, RELL1, RHOG, RNF103, RNF181, S100A9, SCYL2, SELPLG, SERPINB1, SF3A1, SIRT1, SLC25A4, SLC40A1, SMIM14, SMYD3, SNRPA1, SOD2, SUPT4H1, TACC1, TBC1D15, TIMP1, TNFRSF17, TOB1, TUBA1C, TYMS, UBQLN1, VCF1, ZAN, ZBTB2, ZCCHC7, ZDHHC14, ZFP36L2
Column: 1471-2164-14-672-S2.xlsx-Top_100_Dosage_Resistant-Gene_Symbol

Genes (317): AATF, ABL1, ACIN1, ACVR1, ACVR1B, ADORA1, ADORA2A, ADRA1A, AIFM2, AKT1, AKT1S1, ALB, ALOX12, ALOX15B, ANXA4, ANXA5, APAF1, ASNS, ATG12, AVEN, BABAM2, BAD, BAG1, BAG4, BAK1, BARD1, BCAR1, BCL10, BCL2, BCL2A1, BCL2L1, BCL2L11, BCL2L2, BCL3, BCL6, BCLAF1, BECN1, BFAR, BID, BIK, BIRC5, BIRC6, BMF, BNIP1, BNIP2, BNIP3, BNIP3L, BNIPL, BOK, BRAF, BRCA1, BTG1, CADM1, CARD8, CASP10, CASP2, CASP3, CASP4, CASP6, CASP7, CASP8, CASP8AP2, CASP9, CBX4, CCAR2, CCL2, CD14, CD27, CD28, CD38, CD70, CDH13, CDK5, CDK5R1, CDKN1A, CDKN1B, CDKN2A, CEBPG, CECR2, CFL1, CFLAR, CHEK2, CIAPIN1, CIB1, CIDEA, CIDEB, COL4A3, CRADD, CRIPTO, CRYAA, CRYAB, CTSB, CUL1, CUL2, CUL3, CUL4A, CUL5, CXCR4, CYCS, CYFIP2, DAD1, DAP, DAP3, DAPK1, DAPK2, DAXX, DCC, DDAH2, DHCR24, DIABLO, DNAJB13, DNAJB6, DNM1L, DOCK1, DPF1, DPF2, DUSP22, E2F1, EI24, EIF5A, EP300, ERC1, ERCC2, ERCC3, ERCC5, ERN1, ERN2, ESPL1, F2, F2R, FADD, FAS, FASLG, FASTK, FCMR, FOXO1, FOXO3, FXR1, GADD45A, GAS2, GCLC, GDNF, GHRL, GLO1, GML, GRIK2, GRM4, GSK3B, GSTP1, GULP1, GZMA, GZMB, HDAC1, HDAC3, HIP1, HIPK3, HRK, HSP90B1, HSPA9, HSPB1, HSPD1, HTATIP2, IER3, IFI16, IFI6, IFNB1, IFT57, IGF1R, IGFBP3, IL12A, IL12B, IL1A, IL2, IL24, IL2RA, IL2RB, IL3, IL4, JMY, KRT18, LAMTOR5, LCK, LTA, LY86, MADD, MAEA, MALT1, MAP1S, MAP3K10, MAP3K5, MAPK1, MAPK8, MCL1, MDM4, MPO, MTCH1, MX1, MYO18A, NAIP, NCKAP1, NCR1, NDUFA13, NDUFS1, NF1, NFKB1, NFKBIA, NLRP1, NLRP2, NLRP3, NME1, NME3, NOTCH2, NUDT2, NUP62, OPA1, PAWR, PAX3, PAX7, PCSK9, PDCD6, PDE1B, PEA15, PHB1, PIK3R2, PIM1, PLAGL1, PLG, PMAIP1, PML, PPARD, PPP1R13B, PPP1R15A, PPP2CA, PPP2R1A, PPT1, PRKCA, PRKCE, PRKCZ, PRUNE2, PSEN1, PSEN2, PTEN, PTK2B, PTPRC, RAF1, RASA1, RELA, RHOT1, RHOT2, RIPK1, RIPK3, RPS3A, RTKN, RTN4, RUNX3, SAP30BP, SCG2, SCIN, SEMA4D, SERPINB2, SERPINB9, SFRP1, SGPL1, SH3GLB1, SMAD3, SNCA, SOCS2, SOD1, SPATA4, SPHK1, SRA1, SRGN, SST, SSTR3, STAT1, STK17A, STK17B, STK3, STK4, TAX1BP1, TBX5, TGFB1, TGFB2, TLR2, TNF, TNFAIP8, TNFRSF10D, TNFRSF25, TNFRSF8, TNFRSF9, TNFSF10, TNFSF12, TNFSF15, TNFSF18, TNFSF8, TP53, TP53BP2, TP63, TP73, TPD52L1, TPT1, TRADD, TRAF3, TRAIP, TSPO, TXNDC5, TXNL1, UBE4B, UNC13B, UTP11, VCP, VDAC1, VEGFA, WRN, YARS1, YWHAZ, ZNF346
Column: 1471-2164-14-672-S2.xlsx-Apoptosis_Genes-Gene_Symbol

Genes (35): ANKRD10, ARHGEF7, COG3, CRYL1, CUL4A, DCUN1D2, DHRS12, DOCK9, ERCC5, ESD, LRCH1, MED4, MRPS31, MYCBP2, PCCA, PCID2, PDS5B, PHF11, POLR1D, PSPC1, RBM26, RNASEH2B, RPL21, STK24, SUPT20H, TGDS, TMTC4, TPT1, TSC22D1, UBAC2, UCHL3, USP12, VPS36, XPO4, ZMYM2
Column: 1471-2164-14-672-S3.xlsx-IFM_chr13_Dosage_Sensitive-GeneSymbol
Caption: of DES across genes: 58% genes have low dosage effect (DES < 0.2, Figure **3**)  Additional file 3Genes showing strong dosage effect on chromosome 13 for the IFM and Dickens datasets  Click here for file

Genes (28): COG3, CUL4A, DNAJC15, EBPL, GPALPP1, ITM2B, LAMP1, MBNL2, MRPS31, MTIF3, POLR1D, POMP, RBM26, RCBTB1, RCBTB2, RNF6, SAP18, SGCG, SLC46A3, SLC7A1, STK24, SUGT1, TM9SF2, UCHL3, UFM1, USPL1, VWA8, ZMYM2
Column: 1471-2164-14-672-S3.xlsx-Dickens_chr13_Dosage_Sensitive-GeneSymbol

Paper: PMC3907079
